Paper: PMC7947888
Source: Rummagene, which extracts columns of genes from supplementary tables. Genes are given as human symbols even where the study used another organism, and not in the table's order.

Column: fimmu-12-618830.nxml--Unnamed_0
Caption: chemistry, and infection parameters (CRP 4.7 mg/L; PCT 0.13 ng/ml; ESR, 3 mm/h) ( **Table 1**)  Summary of inflammatory markers and CSF examination during the whole hospitalization courseProtein (g/L)HD1HD2HD3HD4HD5HD6
Genes (5): HDAC3, HDAC5, HDAC2, HDAC6, HDAC4
